Paper: PMC12604326
Gene lists read by software from the paper's tables and supplementary files (Rummagene). Names were converted to human gene symbols, whatever the organism studied; row order is not kept.

Column: 13071_2025_7107_MOESM1_ESM.docx-0-Genes
Genes (6): CXCL10 DLAT GAPDH GFAP IL6 SLC31A1
